Paper: PMC4826505
Source: Rummagene, which extracts columns of genes from supplementary tables. Genes are given as human symbols even where the study used another organism, and not in the table's order.

Column: 12859_2016_Article_964.nxml--DG
Caption: gamma TFAP2C (AP-2 γ) [33] and the cAMP responsive element binding protein 1, CREB1 [**4**]  List of a selection (101) of the Double Indirect miRNA STPPs obtained with CyTRANSFINDER using the host gene of miR-214, DNM3, as the source gene, a signature of 73 genes published in [33] as destination genes, and involving TFAP2C and CREB1 transcription factorsLRP6METNCAM1ARHGAP12HBEGFEGFRMITFCDH11PAK2PTENBMPR1BJAM3MMP2ITGA3ENGTIMP2TGFBITIMP3ITGB3BCAMJAG1ADAM9CDH2TFAP2ASEMA3AFLT1CLUITGA6EREGCD44PODXLCX3CL1TFAP2CPVRL2CEACAM1ERBB2ITGAVERBB3ALCAMPVRAPPKDR
Genes (42): ITGA3, ARHGAP12, MET, JAM3, JAG1, MITF, CX3CL1, ADAM9, HBEGF, EREG, TFAP2A, SEMA3A, ALCAM, NECTIN2, ERBB2, PAK2, ENG, BMPR1B, APP, PTEN, PODXL, TIMP2, ITGB3, KDR, CLU, TIMP3, LRP6, MMP2, TFAP2C, FLT1, CD44, EGFR, ITGAV, CDH11, CDH2, ERBB3, BCAM, TGFBI, NCAM1, ITGA6, CEACAM1, PVR

Column: 12859_2016_Article_964.nxml--TF_target_Gene
Genes (27): SREBF2, PANK1, MRE11, NRDC, TENM4, PTPRN2, KIF18A, NFYC, CPE, KIAA1217, TUFT1, GIPR, BCAR3, TMEM245, CHM, SUPT3H, UGT8, AKT2, SND1, ZRANB2, LPP, PDE4D, SMC4, COPZ1, PRKCA, DAPK3, CALCR
